Gene lists read by software from the paper's tables and supplementary files (Rummagene). Names were converted to human gene symbols, whatever the organism studied; row order is not kept.

Genes (33): ADA AK2 CD247 CD3D CD3E CD3G CHD7 CIITA CORO1A DCLRE1B DCLRE1C DKC1 FOXN1 IL2RG IL7R JAK3 LCK LIG4 NHEJ1 ORAI1 PNP PRKDC PTPRC RAG1 RAG2 RFX5 RFXANK RFXAP SLC46A1 STIM1 TERT TINF2 ZAP70
Column: 1824-7288-36-76.nxml--Gene
Caption: other than lymphocytes and lymphoid organs are also affected by their genetic mutations (Table **1**)  Classification of SCIDIL2RGJAK3IL7RARAG1RAG2DCLRE1CPRKDCLIG4NHEJ1CD3DCD3ECD3ZCD3GPTPRCZAP70LCKAK2ADAPNPWHN> 35 genesCHD7ORAI1STIM1CORO1ACIITARFXANKRFX5RFXAPRMRPDKC1TERTTINF2DCLRE1BSLC46A1

Paper: PMC2999594
